Gene lists read by software from the paper's tables and supplementary files (Rummagene). Names were converted to human gene symbols, whatever the organism studied; row order is not kept.

Genes (14): VPS29 PSMB4 ACTB OAZ1 EMC7 RAB7A PSMB2 B2M VCP CHMP2A LTAP1 SNRPD3 RPS29 GAPDH
Column: pone.0142122.s006.xlsx-Tabelle1-Gene1
Caption: SNRPD3, absence of a significant co-expression was found (mutual rank: 716.7; Pearson’s coefficient: 0.33; **S6 File**)  Co-expression analysis for all pairs of gene candidates using COEXPRESdb.(XLSX)  Click here for additional data file

Genes (14): RPS29 B2M ACTB GAPDH EMC7 VCP CHMP2A PSMB4 OAZ1 REEP5 SNRPD3 RAB7A PSMB2 VPS29
Column: pone.0142122.s006.xlsx-Tabelle1-Gene2

Genes (16): UBB GPI GAPDH CHMP2A SNRPD3 OAZ1 RPS29 PSMB4 ACTB VCP REEP5 PSMB2 VPS29 EMC7 B2M RAB7A
Column: pone.0142122.s004.docx-0-Gene_symbol; pone.0142122.s005.xlsx-Candidate_genes-Comprehensive_Gene_Ranking_Order_Better--Good--Average; pone.0142122.s005.xlsx-Candidate_genes-Unnamed_23; pone.0142122.s005.xlsx-Normalization_factor-Comprehensive_Gene_Ranking_Order_Better--Good--Average; pone.0142122.s005.xlsx-Normalization_factor-Unnamed_24; and 2 more
Caption: 30, respectively; S3 File and span a wide range of biological functions in general (**S4 File**)  Names and functions of reference gene candidates.(DOCX)  Click here for additional data file

Genes (14): EMC7 CHMP2A GAPDH RAB7A VPS29 GPI ACTB PSMB4 PSMB2 SNRPD3 OAZ1 RPS29 UBB B2M
Column: pone.0142122.s005.xlsx-Candidate_genes-Unnamed_26
Caption: uniformity ranking of the novel candidate reference genes we used the comprehensive tool RefFinder (**S5 File**)  Complete list of expression uniformity analysis by the RefFinder software.(XLSX)  Click here for additional data file

Genes (15): EMC7 VPS29 CHMP2A GAPDH OAZ1 ACTB REEP5 UBB RPS29 SNRPD3 PSMB4 PSMB2 B2M GPI RAB7A
Column: pone.0142122.s005.xlsx-Normalization_factor-Unnamed_27

Paper: PMC4633174
